Source: Rummagene, which extracts columns of genes from supplementary tables. Genes are given as human symbols even where the study used another organism, and not in the table's order.

Genes (20): IL18, ITGB1, PLCG2, MT-ND5, UPP1, HIF1A, CD44, SRI, CXCR4, MT-ND3, FN1, SLC2A2, GSTO1, NFKBIB, VEGFA, PDE4D, LUM, VCAM1, PRKCA, CTSS
Column: 1746-6148-5-29.nxml--Gene
Caption: and the control group were compared to the results obtained by microarray analysis (Table **4**)  Real time quantitative RT-PCR Results of the top ten up- and down-regulated genes measured by the microarray analysisUPIL18CTSSLUMCD44FN1GSTO1VCAM1ITGB1CXCR4HIF1ADOWNNFKBIBPLCG2ND3SLC25a17SRIND5PDE4DSLC25a15VEGFPRKCASLC2A2

Genes (91): HSPA5, ACTN2, EDN1, IL7, ITGB1, IL15, GOT2, SLC8A1, IMMT, HIF1A, MIF, DAG1, CD44, ITGB2, CEBPB, CSF3, PDE4B, IL18, VCAM1, CXCR4, ECHS1, CAT, SSPN, ITGAL, PRKCA, HNRNPK, IGF2, MT-ND3, FN1, NQO1, GNAS, LTF, GSTO1, MRPL49, ATP2A1, PNMT, ENO1, PKM, GSK3B, SHMT2, PYGL, FYN, IDH2, STAT6, NFKBIB, PTGER4, MT-ND6, NR3C1, COMT, FLII, HCK, MYLK, EPO, MSTN, SRI, IL6ST, CCL13, FGR, MT-ND2, PLCG2, MYL9, MT-CYB, SLC2A1, RELB, TNFRSF4, CPT2, LUM, SLC2A2, OPRM1, SCN4A, ALOX5AP, CSF1, CD69, PLG, UCP2, CYP19A1, CD40, PDE4D, ATP5F1C, MT-ND5, ATP1B1, ACAA2, VEGFA, PLAU, OXTR, VAV1, APP, TNFSF13B, GLS, CTSS, GJA5
Column: 1746-6148-5-29.nxml--Gene_name

Genes (238): MMP14, FGA, GNAS, IL15, CCL5, MME, CXCR4, IL11RA, FKBP1A, MT-ND6, PGK1, RUNX1, CHRNE, IL6, C3, LTBR, SCD, CCL13, AMBP, NCF1, IFNAR1, SLC2A4, TNNI3, CXCL2, PNMT, NQO1, CASP1, CTSL, ITGB2, MSTN, TNFRSF1B, STAT3, IGF1, DAG1, ACTA2, TNFRSF13B, SOCS3, TGFB1, AKT1, INSR, IL1R2, IL9, HIF1A, MYOD1, NFKBIB, CEBPB, EDN1, SLC8A1, IGFBP3, SLMAP, KCNE2, CYP2E1, IL1B, ICAM1, CCR2, MT-ND4, HCK, PRDX6, ADRB1, IGFBP1, COL1A1, FYN, LCK, MT-ND3, IL23A, ITGB1, VDR, NR3C1, NOS3, GJA1, PRKCA, CD40, CAV1, VEGFA, CD200, TNF, CALCA, SCN5A, GALR2, PRDX1, HSPG2, C1QTNF2, MMP3, TNFSF13B, PDE4D, TYRP1, IRS2, COMT, EPO, MMP13, PTGER4, IL6ST, RELB, MMP2, HSD17B10, MYL9, GJA5, CD14, ITGAL, HNRNPK, FLII, SCN4A, APP, OXTR, PPP1R3C, PLCG2, XDH, IL1A, MMP16, LUM, HLA-DMB, IL12B, MMP1, FCAR, MYD88, MT-ND1, TRPV1, TIA1, FGR, FAS, ZFP36, HK2, IL18, CLU, SSPN, GSTO1, CFB, IL1RN, IL4R, CAT, SRI, PLA2G4A, IL1R1, CD36, PTPN1, PLAU, RHOA, GPI, MIF, IL7, FOS, IL13, TLR4, CDKN1A, ALOX5AP, LTF, IGF1R, IL17RA, PON2, ANXA6, MT-ND4L, PDPK1, PSTPIP1, CXCL8, CSF1R, PTGS2, CSF1, GSK3B, PPP1CA, STAT6, HSPA5, IL17A, RGL1, TP53, STAT4, SGCG, YBX1, CYP19A1, PCYT1A, CCL3, CD44, MYLK, TNFRSF1A, MAPKAPK2, TREM1, MT-ND2, FGB, COL2A1, ATP1B1, PDE4B, SYVN1, PEA15, FCER1G, LTB4R, EGF, ACE, OSTM1, TNFRSF4, ATP2A1, LEPR, PROK2, GJC1, FGF2, PLG, HLA-B, MT-CYB, IL4, ACTN2, PPARD, IL12A, LYN, COL9A1, UTRN, RYR1, TXN, EMD, IL10, UBE2I, HIF1AN, PYGL, CPT2, OPRM1, IGF2, FCGR3A, LDHA, MT2A, CKM, CD69, FLT1, SLC2A2, CASR, FCER1A, CSF3, HMGB1, VCAM1, FN1, MT-ND5, BCL6, PPP1R3B, IRF2, SLC2A1, CCL4, PFKM, VAV1, CSK, CTSS, TPM1, FXYD1
Column: 1746-6148-5-29-S1.xls-Descr-Gene_name
Caption: of the mitochondrial genome and 334 probes of the nuclear genome [see Additional file **1**]  Additional file 1List of the 384 equine gene probes included in the equine microarray. The file provides the following information for each probe: the gene name, Genebank ID, Entrez Gene ID of the human orthologous gene and location of the 50nt-oligonucleotides in the equine transcript sequence. More information is available on GEO database under accession number GPL8349:   Click here for file

Paper: PMC2741442
